Paper: PMC11039983
Gene lists read by software from the paper's tables and supplementary files (Rummagene). Names were converted to human gene symbols, whatever the organism studied; row order is not kept.

Column: gkae145.nxml-Table_1-aGPCR; gkae145.nxml-Table_2-Unnamed_0
Genes (31): ADGRA1, ADGRA2, ADGRA3, ADGRB1, ADGRB2, ADGRB3, ADGRD1, ADGRD2, ADGRE1, ADGRE2, ADGRE3, ADGRE5, ADGRF1, ADGRF3, ADGRF4, ADGRF5, ADGRG1, ADGRG2, ADGRG3, ADGRG4, ADGRG5, ADGRG6, ADGRG7, ADGRL1, ADGRL2, ADGRL3, ADGRL4, ADGRV1, CELSR1, CELSR2, CELSR3

Column: gkae145.nxml-Table_1-Old_symbol; gkae145.nxml-Table_2-Old_symbol
Genes (28): ADGRA1, ADGRA2, ADGRA3, ADGRB1, ADGRB2, ADGRB3, ADGRD1, ADGRD2, ADGRE1, ADGRE2, ADGRE3, ADGRF1, ADGRF3, ADGRF4, ADGRF5, ADGRG1, ADGRG2, ADGRG3, ADGRG4, ADGRG5, ADGRL1, ADGRL2, ADGRL3, ADGRL4, ADGRV1, CELSR1, CELSR2, CELSR3
